Gene lists read by software from the paper's tables and supplementary files (Rummagene). Names were converted to human gene symbols, whatever the organism studied; row order is not kept.

Genes (8): C12orf57 C2 C3 C4A C5 C6 C7 C9
Column: sensors-24-01947.nxml-Table_2-Condition; sensors-24-01947.nxml-Table_6-Condition; sensors-24-01947.nxml-Table_9-Condition

Genes (10): C12orf57 C2 C3 C4A C5 C6 C7 C9 PLAC8 SUPT20H
Column: sensors-24-01947.nxml-Table_4-Condition

Genes (7): C2 C3 C4A C5 C6 C7 C9
Column: sensors-24-01947.nxml-Table_10-Condition

Paper: PMC10974446
